Gene lists read by software from the paper's tables and supplementary files (Rummagene). Names were converted to human gene symbols, whatever the organism studied; row order is not kept.

Genes (23): ADAM28, ANGPTL7, ARID5B, ATF3, BTG2, CPA3, CYP1A1, DMBT1, FTL, GCGR, KNG1, LIN7A, LYPD6B, MLANA, NR4A3, NRXN3, OTUD1, PFKFB3, RASD1, SLC7A8, SPP1, SPTA1, SV2C
Column: 12864_2025_12098_MOESM1_ESM.docx-9-DEGs

Genes (13): ATF3, COLEC10, ELL2, GCGR, MYH13, NR4A3, PABPN1L, RACGAP1, SCN3B, SELENOW, SLC16A6, SLCO4A1, SV2C
Column: 12864_2025_12098_MOESM1_ESM.docx-10-DEGs

Genes (20): ADCY8, BDNF, C2CD4A, COLEC10, CYP17A1, ELL2, ENAM, EPHX2, GCGR, MINAR2, MLANA, MYC, PHEX, PHLDA2, PLA2G12B, RACGAP1, RFX4, SCN3B, SLC7A8, TRIM63
Column: 12864_2025_12098_MOESM1_ESM.docx-11-DEGs

Paper: PMC12481777
